Paper: PMC5865556
Gene lists read by software from the paper's tables and supplementary files (Rummagene). Names were converted to human gene symbols, whatever the organism studied; row order is not kept.

Column: ott-11-1529.nxml--Cancer_type
Caption: the dysfunction of miRNA contributes to therapeutic resistance in BCa. As shown in Tables 1–**4**  Exosomal miRNA involved in cancer resistanceBCaNBLPDANSCLCGBMOCGCHCCPC
Genes (5): NUMBL, BGLAP, HYCC1, GC, PC
